Paper: PMC10175386
Source: Rummagene, which extracts columns of genes from supplementary tables. Genes are given as human symbols even where the study used another organism, and not in the table's order.

Column: 10549_2023_6914_MOESM1_ESM.doc-2-Unnamed_0
Caption: Supplementary file1 (DOC 350 KB)
Genes (26): AMOTL1, MOB1A, LATS1, LATS2, WWTR1, ROR1, YAP1, CASP3, ROR2, YWHAB, STK3, TJP1, AMOT, STK4, TJP2, BCL2, WWC1, MOB1B, AMOTL2, SAV1, GLI1, WNT5A, YWHAE, NPHP4, DVL2, BMI1
